Gene lists read by software from the paper's tables and supplementary files (Rummagene). Names were converted to human gene symbols, whatever the organism studied; row order is not kept.

Genes (58): ADAP2, ADARB2, AGTR1, ATAD5, BEGAIN, BRCA2, CDK2AP1, CRLF3, CSMD1, DAPP1, DIP2A, DLG5, DNAJB12, DNAJB14, DTNBP1, EFR3A, EML4, FRY, FST, GAP43, GJA3, GJB2, GLS2, GRIK2, H2AZ1, HELZ, JARID2, KCNA5, KCNQ3, KMT5A, LAMTOR3, MCU, MICU1, MPHOSPH9, NLGN4Y, OCA2, PFKP, PITRM1, POLR3A, PRMT8, QPRT, RHOT1, RPS24, RYR2, S100B, SBNO1, SLC22A15, SLC35F3, SLC4A11, SORCS1, SPP2, TAOK2, TRHDE, TRPM8, VWF, ZAR1L, ZMYM2, ZNF804A
Column: mmc1.xlsx-Table_S1-Table_S1_Genes_identified_by_three_selection_signature_analysis_methods_for_AFE_trait

Genes (198): ADAMTS18, ADAP2, ADARB2, AGTR1, AKT3, ANGPT1, ANKRD39, ANKS1B, APBB2, ARAP2, ASCC3, ASPNAT, ASS1, ATAD5, ATP8A1, ATRN, BACE2, BDKRB1, BDKRB2, BEGAIN, CCDC28B, CCN3, CD1B, CD1C, CFAP43, CLDN17, CLDN8, CMTM7, CMTM8, CNNM4, CNTNAP2, CPNE4, CRLF3, CSRNP1, CTC1, CTNNA2, CYB5R1, DCBLD1, DCDC2B, DCLK1, DISC1, DLGAP1, DMBT1, DNAJB14, DOCK2, EGFL6, EIF3I, EML3, EML4, ERC2, ERO1B, EXD3, FABP7, FAM114A1, FAM167B, FGGY, FNDC3B, FOXF2, FOXI1, FRMPD4, FUBP3, GABRD, GAP43, GFI1, GLRA2, GORAB, GPATCH1, GPM6B, GPR137B, GPR158, GPR179, GRXCR1, GSTO2, H2AZ1, HDAC1, HIF1A, HS2ST1, HTR1F, HVCN1, HYDIN, IDE, INSC, IQCC, IQCE, ITGAV, JUN, KCNB1, KCNQ3, KHDRBS3, KIAA0586, KLF12, KLHL25, LAMA1, LCK, LMAN2L, LMO3, LONP1, LRRC30, LSAMP, LTB4R, MAP3K21, MAPK13, MAPK14, MBNL2, MBOAT1, METTL16, MIS18A, MRPL45, MRPL51, MTA2, NCAPD2, NCKAP5, NFIA, NGF, NOL11, NPAS3, NPEPPS, NRP1, NRXN3, NSUN7, NTM, PAK3, PAK5, PAX7, PCDHGA10, PCDHGA5, PDCD2, PDGFB, PKIB, PLIN3, PPARGC1A, PPFIBP1, PPP1CC, PPP1R9A, PRKCB, PRKCZ, PRRX1, PSEN1, PTPRG, RANBP10, RCAN3, RELN, REV3L, RHPN2, RPAP2, RPL36, RPS6KA2, SCNN1A, SELENOF, SEMA4C, SEMA5A, SI, SLC1A6, SLC25A21, SLC26A8, SLC36A4, SMIM8, SMPDL3A, SNAPC1, SOCS1, SOX6, ST6GALNAC3, STS, STX5, STX7, SUCLG2, TAAR2, TAAR5, TAF6L, TBC1D22A, TCTN1, TENM2, TGM3, THOC2, TMC3, TMEM156, TMEM192, TMEM234, TNFRSF1A, TNFRSF1B, TRIM67, TRPM8, TSNAX, TSPAN2, TTYH3, TXLNA, VAC14, VAMP1, VMP1, VPS13D, VPS35L, VTCN1, WDR74, WWOX, ZFPM2, ZMYM2, ZNF292, ZNF302
Column: mmc1.xlsx-Table_S1-Unnamed_2

Genes (7): ADAP2, ADARB2, AGTR1, ATAD5, BEGAIN, CRLF3, EML4
Column: mmc1.xlsx-Table_S2-Table_S2_Genomic_positions_of_overlapping_genes_identified_by_three_selection_signature_analysis_methods_for_the_AFE_trait

Genes (273): AASDH, ABCA4, ADAMTS18, ADAMTS20, ADGRL4, ADIPOR2, AHDC1, AKAP6, ANK2, ANKRD44, ANO3, ANO5, APBA2, ARAP2, ARGLU1, ARHGEF18, ARID1B, ARMC7, ARMC8, ASPNAT, ATG5, ATP9B, ATPSCKMT, ATRNL1, BCAT1, BCL11B, BEGAIN, BIVM, BMPR2, BNIP2, BRCA2, C10orf71, CACNA2D3, CADPS2, CALB2, CAMKMT, CARMIL3, CCDC93, CCSER1, CCT5, CEP128, CHM, CHRM3, CKAP5, CLUH, CNOT1, CNTNAP5, COL6A1, COL6A2, COPA, CORIN, CRACD, CRIM1, CRYBA4, CRYBB1, CSMD1, CSMD3, DAB1, DACH2, DCN, DDX18, DDX28, DHRS4, DIAPH2, DNA2, DNAJB9, DNMT1, DOCK3, DPEP2, DTHD1, DUS2, E2F3, EGFR, EMP1, EPS8, EPYC, ERC1, ERC2, ERCC5, ERMARD, ESR1, ESRP2, EVA1C, F2, FHOD3, FKBP2, FKBP5, FOXK2, FRMPD4, FRY, FUT8, GABRB2, GBE1, GDF10, GDF2, GLI3, GLRX5, GOLT1B, GOT2, GRID2, GTF3C3, GULP1, HIC2, HNRNPH3, HOOK1, HSF1, HSP90B1, IDE, IFT54, IL1RAPL1, INHBA, INSR, IPO8, ITGA6, JPT1, KCNK13, KCNMA1, KCNT2, KCTD2, KHDRBS3, KITLG, KIZ, KL, LANCL2, LARGE1, LAS1L, LGR4, LIN28B, LIN7C, LONRF1, LPCAT2, LRP4, LRRC18, LRRC28, LRRC4C, LUM, LYSMD2, MAP2K7, MAPK8, MCEE, MECOM, MED27, MGAT1, MICAL1, MKRN2, MKRN2OS, MPHOSPH10, MPZL1, MSN, MXI1, MYOZ1, NARF, NBEA, NDUFA10, NDUFV3, NECAB2, NELL1, NFATC3, NOVA1, NRXN3, NT5DC3, NTNG2, OCA2, OFD1, OMA1, OSBPL1A, PAFAH1B1, PAICS, PBLD, PCDH10, PCDH7, PCDHB4, PCOLCE, PDE3A, PDE9A, PGAP1, PIK3C2G, PKNOX1, PLAG1, PLD5, PLOD2, POF1B, POGLUT2, POLA1, POPDC1, PPAT, PPP1R14B, PRMT3, PRSS2, PRSS3, PRTG, PTPN5, PTPRO, PYROXD1, RAB9A, RARS1, RCSD1, RECQL, RHOBTB1, ROBO1, RPS6KA6, RYR2, S1PR2, SCG3, SCN9A, SDR16C5, SEC24B, SEC61G, SEMA3E, SETX, SGCZ, SKI, SLC12A4, SLC16A5, SLC19A1, SLC25A16, SLC36A4, SLC38A7, SLC39A10, SLC39A8, SLC6A2, SLC6A5, SLITRK6, SMG1, SMNDC1, SMPD2, SORCS1, SORCS2, STAB2, STX2, SUCLG2, SUGCT, SULF1, SUMO2, SYNM, SYNPO2L, TASP1, TCEANC, TDG, TEAD3, TENM2, TENM4, TEX30, THAP5, THSD4, TMCC1, TMEM131L, TMEM242, TMEM26, TMOD2, TMOD3, TMTC1, TPK1, TPST2, TRAPPC2, TRH, TSEN2, TULP1, UBE2L3, UGT1A1, URB1, USP40, VAV3, VOPP1, VSIG4, WDR25, WDR4, WDR72, WNK1, WNT5B, WWC1, ZAR1L, ZFHX4
Column: mmc1.xlsx-Table_S3-Unnamed_2

Genes (18): ARAP2, CSMD1, ERC1, IFT54, KCNT2, KHDRBS3, NDUFA10, NRXN3, PCDH7, PDE3A, PLD5, PRSS2, PRSS3, SLC39A10, TENM2, THSD4, USP40, WNK1
Column: mmc1.xlsx-Table_S4-Table_S4_Genomic_positions_of_overlapping_genes_identified_by_three_selection_signature_analysis_methods_for_the_EN300_trait

Genes (5): NDUFA10, NRXN3, PDE3A, PRSS2, PRSS3
Column: mmc1.xlsx-Table_S6-Unnamed_1; mmc1.xlsx-Table_S18-Table_S18_Top_10_predicted_transcription_factor_binding_sites_for_each_allele_of_EN300-associated_core_SNPs

Genes (8): AGTR1, ATAD5, CRLF3, NDUFA10, NRXN3, PDE3A, PRSS2, PRSS3
Column: mmc1.xlsx-Table_S7-Table_S7_Distribution_of_functional_region_proportions_of_AFE_and_EN300_candidate_gene_variant_sites

Genes (16): APOA1, APOD, AVPR1B, CHAD, COCH, GFRA2, GSG1, HPCA, LGSN, LHX1, MEX3B, MMP13, RGS8, SLC7A14, SORCS3, TMEM67
Column: mmc1.xlsx-Table_S9-Table_S9_Differentially_expressed_genes_between_early-laying_and_control_groups_in_ovarian_tissue

Genes (285): ACHE, ACTN4, ADAMTS7, ADCY3, AGR2, AHDC1, AKAIN1, ALDOA, ALPL, ANKIB1, ANKMY1, ANO2, ANXA6, APLN, APOA2, ARTN, ARX, ASB12, ASIC1, ASIC4, ASTN2, ATN1, AXIN2, BATF, BCAS1, BOP1, BPIFB2, BRICD5, BSN, C1D, C1QL2, CACHD1, CACNA1H, CACNA2D2, CAPN1, CBX6, CCDC83, CDH17, CDIPT, CDON, CEP290, CFAP100, CFAP57, CHAD, CHCHD7, CHL1, CHST11, CNTNAP1, COL10A1, COL1A1, COL20A1, COL4A5, COL4A6, COPRS, CPM, CPSF1, CPXM1, CREB3L1, CRMP1, CTHRC1, CXCL13, CYP27C1, CYP2C18, DAW1, DAZAP2, DBN1, DCHS1, DEFB4A, DLEC1, DLL4, DNAH3, DND1, DPYSL3, DRC2, DRC4, DTD2, DUSP5, DYDC2, EEF2, EHF, EIF4EBP3, EMB, ENY2, EP300, EPHA7, ESYT1, FABP3, FABP6, FAM167B, FAM171A2, FAM43A, FBN3, FGFR1, FGG, FKBP10, FLNA, FMOD, FOXI1, FOXRED2, FRK, FSAF1, FZD1, FZD2, GAA, GALR2, GANAB, GAS1, GATAD2B, GFRA2, GJA1, GM2A, GNAO1, GPIHBP1, GPM6A, GPX2, GRHL2, GSTT1, GTF3C6, H3C15, H4C2, H4C9, HAPLN1, HEBP2, HEMK2, HES4, HOATZ, HOXA11, ID1, IFT22, IGFBP5, IGSF10, IGSF3, IKZF4, IL22RA2, IL4R, IQCH, IQSEC3, ITGA11, KCNN3, KIRREL1, KREMEN1, LAMB3, LAMC1, LECT2, LITAF, LMF2, LMX1A, LONRF3, LSAMP, LSM3, LSM5, LUZP2, LVRN, LYG2, MAN1C1, MAP3K19, MAP3K8, MFAP2, MFGE8, MGAT4D, MIA3, MIDN, MMP13, MMP27, MRC2, MRI1, MRPL42, MSX2, MUC13, MUC16, MYCBP, MYO5C, NCOA1, NDP, NDRG4, NELL2, NEO1, NFIX, NKX2-1, NKX2-8, NT5DC4, NTN3, OLFM3, OPLAH, OPTC, OSER1, PACRG, PAK6, PARP8, PCDH15, PHLDA2, PIGR, PKNOX2, PLD3, PLET1, PLIN1, PPDPFL, PPIL6, PPP1R14D, PPP2R3C, PPT2, PRELP, PSENEN, PTPRE, RAB36, RASAL1, RBMS2, RFFL, RHOBTB1, RILP, RNF207, ROPN1L, RSPH14, RTN4R, RWDD2B, S100A12, S100B, S1PR2, SALL1, SCARF2, SDR42E2, SEBOX, SEPTIN12, SF3B4, SKI, SLC22A3, SLC28A3, SLC2A10, SLURP1, SMAD4, SMAD7, SMARCA2, SMIM20, SNAI1, SNCA, SNTA1, SNTN, SNX18, SOBP, SORT1, SP1, SP2, SRPX2, SSBP4, STIM1, STIM2, STMP1, STXBP1, TAOK3, TC2N, TCP11, TENM3, TENM4, TEX14, TFG, TGFBI, TGM3, THRA, TLN1, TMEM178B, TMEM40, TMEM74B, TMEM81, TMEM98, TNFRSF14, TNRC18, TOR1AIP2, TP53, TPH1, TSPAN19, TSPAN7, UBAP2L, UPK1B, UVSSA, VDAC1, VILL, VMO1, VWC2, VWCE, WFIKKN1, WIZ, YTHDF2, ZC3H4, ZNF503, ZNF646
Column: mmc1.xlsx-Table_S13-Table_S13_Differentially_expressed_genes_between_high-production_and_low-production_groups_in_ovarian_tissue

Genes (161): ABCG1, ACOD1, ADAMTS12, ADH1C, ADORA2B, ARHGAP15, ASNS, ASPM, ATG13, ATP5PO, ATP6V1H, B4GALT1, BCL2L14, BHLHE23, BIRC5, BLVRA, BMP6, BTLA, C3, C4A, CCL20, CCR10, CCR5, CD38, CD48, CD79B, CFD, CHAC1, CITED4, CREB3L3, CRTAC1, CSF3R, CUX2, CYBB, DCP2, DEFB4A, DENND5B, DOCK2, DOCK8, DRAM1, DTX3L, DUSP4, DUSP5, EVI2A, FAH, FAM193B, FCER1G, FOLR3, FRMD8, G6PC1, GDF15, GIMAP1-GIMAP5, GPR171, GPR183, GPR55, GPR65, GPRIN3, GRAPL, HCLS1, HERPUD1, HLA-DMA, HOGA1, HOXB6, IGLL1, IKZF1, IL16, IL2RG, INSIG1, IRF4, JCHAIN, KCNA3, KCNK4, KIFBP, LAPTM4B, LAT2, LCP1, LCP2, LGALS3, LITAF, LMNB2, LPAR5, LRRC10B, LRRC66, LSM5, LTBP1, LY96, LYG2, MACROD2, MAD2L1, MAOB, MBLAC2, MDK, MEF2B, MSC, MSL1, MYO1G, MZB1, NCAPG, NELL2, NLRC3, NR1D1, OLFM4, PARVG, PCK1, PDGFRA, PDGFRB, PDK4, PI3, PIPOX, PITPNM2, PLAU, POU2AF1, PRSS23, PSPH, PTPN7, RAC2, RAD18, RCSD1, RGS1, RUMY1, S100A12, S1PR3, SACS, SAMSN1, SASH3, SFRP1, SH2D1B, SLA, SLC13A3, SLC14A2, SLC34A1, SLC38A3, SLC47A2, SLC6A19, SLC7A11, SNAP91, SOCS3, SOD3, SOX4, SRPRB, ST8SIA1, STMN1, SYT15, TAAR1, TENT5C, THBS2, TLR7, TMEM45B, TMEM82, TMSB15B, TNFAIP2, TNIP3, TRAF3IP3, TXN, UGT1A1, WDFY4, WDR86, WNT1, XPNPEP2, YJU2B, ZHX3
Column: mmc1.xlsx-Table_S15-Table_S15_Differentially_expressed_genes_between_high-production_and_low-production_groups_in_uterine_tissue

Paper: PMC13653466
